Paper: PMC4177845
Gene lists read by software from the paper's tables and supplementary files (Rummagene). Names were converted to human gene symbols, whatever the organism studied; row order is not kept.

Column: pone.0107127.s002.doc-0-Gene_symbol
Caption: adhesion and ECM-receptor interactions were highly expressed in the high density culture (Fig. 6A, **Tables S2**)  Focal adhesion-associated genes with significant up-regulation in high density culture versus regular density culture. (DOC)  Click here for additional data file
Genes (20): COL4A1 COL5A3 ITGB3 MYL9 PDGFA ACTN1 PAK3 ACTG1 ROCK2 FLT1 VCL CAV1 COL6A3 ITGA1 TNN SOS1 ITGA11 FLNA TNC COL5A1

Column: pone.0107127.s003.doc-0-Unnamed_1
Caption: ECM-receptor interactions were highly expressed in the high density culture (Fig. 6A, Tables S2, **S3**)  ECM-associated genes with significant up-regulation in high density culture versus regular density culture. (DOC)  Click here for additional data file
Genes (13): SDC1 MMP8 COL4A1 COL27A1 SDC4 MMP7 SDC3 MMP17 COL12A1 COL6A3 MMP28 COL5A1 COL5A3
